Paper: PMC6100613
Gene lists read by software from the paper's tables and supplementary files (Rummagene). Names were converted to human gene symbols, whatever the organism studied; row order is not kept.

Column: molecules-23-01637.nxml--Gene_Symbol
Caption: treated with genistein (100 nM) in the presence of VEGF compared to VEGF control (**Table 2**)  Fold change of gene expression in HUVECs exposed to genistein (100 nM) in the presence of VEGF compared to VEGF-treated controlCOL18A1CTGFCXCL5IL-6ITGB3MMP-14TIMP-2TIMP-3VEGF-A
Genes (7): CCN2, COL18A1, CXCL5, IL6, ITGB3, MMP14, TIMP3
